Paper: PMC12675238 (part 1 of 2)
Source: Rummagene, which extracts columns of genes from supplementary tables. Genes are given as human symbols even where the study used another organism, and not in the table's order.

Column: Table1.xlsx-Mitophagy_Ion_Channel-ABI2
Genes (132): ADCY10, AMBRA1, ARFIP2, ARHGAP26, ATG10, ATG12, ATG13, ATG14, ATG2A, ATG2B, ATG3, ATG4A, ATG4B, ATG4C, ATG4D, ATG5, ATG7, ATG9A, ATG9B, ATP13A2, ATP5IF1, BECN1, BECN2, BNIP3, BNIP3L, CAMKK2, CDC37, CERS1, CISD2, CSNK2A1, CSNK2A2, CSNK2B, CTSK, CTTN, DELE1, DNM1L, EIF2AK1, EIF2S1, FBXL4, FBXO7, FBXW7, FIS1, FKBP8, FUNDC1, FUNDC2, FZD5, GABARAP, GABARAPL1, GABARAPL2, GBA1, GSK3A, HAX1, HDAC6, HIF1A, HK2, HTRA2, HTT, HUWE1, IRGM, LRBA, MAP1LC3A, MAP1LC3B, MAP1LC3B2, MAP1LC3C, MARK2, MFN1, MFN2, MTERF3, MUL1, NIPSNAP1, NIPSNAP2, NOD2, OGT, OPTN, PARK7, PARL, PGAM5, PHB2, PINK1, PRKN, RB1CC1, RETREG1, RIMOC1, RNF41, RPS27A, SLC25A4, SLC25A5, SNX30, SNX7, SPATA18, SPATA33, SQSTM1, SRC, SREBF1, SREBF2, STUB1, TAFAZZIN, TBK1, TIGAR, TOMM20, TOMM22, TOMM40, TOMM5, TOMM6, TOMM7, TOMM70, TP53, TSC2, TSPO, UBA52, UBB, UBC, UBE2A, UBE2D2, UBE2D3, UBE2L3, UBE2N, UBE2V1, ULK1, ULK2, ULK3, USP30, USP36, VDAC1, VDAC2, VDAC3, VPS13C, VPS13D, WDR45, WDR45B, WIPI1, WIPI2

Column: Table1.xlsx-Mitophagy_Ion_Channel-Gene_Symbol
Genes (1940): A1BG, A2M, AAAS, AAMP, AARS1, AARS2, ABAT, ABCB10, ABCB7, ABCC1, ABCC5, ABCD3, ABCE1, ABCF1, ABCF2, ABCF3, ABHD12, ABI2, ACAA2, ACACA, ACAD11, ACAD9, ACADSB, ACADVL, ACAT1, ACBD3, ACIN1, ACLY, ACO2, ACOT2, ACOT9, ACOX1, ACSF3, ACSL3, ACSL4, ACSL5, ACTB, ACTBL2, ACTC1, ACTG1, ACTL6A, ACTN1, ACTN4, ACTR10, ACTR1A, ACTR2, ACTR3, ACTRT1, ADAM17, ADD3, ADH5, ADO, ADPGK, ADSL, ADSS2, AFG2A, AFG3L2, AGK, AGO2, AGPS, AHCY, AHCYL1, AHSA1, AHSG, AIFM1, AIMP2, AJUBA, AK2, AKAP1, AKAP11, AKAP8L, AKR1E2, AKT1, ALB, ALDH16A1, ALDH18A1, ALDH1B1, ALDH2, ALDH3A2, ALDH5A1, ALDH7A1, ALDH9A1, ALDOA, ALG1, AMBRA1, AMFR, ANAPC7, ANGEL1, ANKFY1, ANKRD13A, ANKRD27, ANLN, ANO6, ANP32B, ANXA1, ANXA2, ANXA5, AP1B1, AP1G1, AP1M1, AP2A1, AP2A2, AP2M1, AP3B1, AP3D1, AP3M1, APAF1, APBB1, APEH, APEX1, APMAP, APOB, APP, APRT, ARCN1, ARF1, ARF4, ARFIP2, ARHGAP1, ARHGAP26, ARHGEF1, ARHGEF2, ARIH1, ARIH2, ARL6IP5, ARL8B, ARMC10, ARMCX2, ARMCX3, ARPC2, ARPC4, ASMTL, ASNS, ASS1, ATAD3A, ATAD3B, ATAD3C, ATF5, ATG12, ATG13, ATG14, ATG16L1, ATG2A, ATG2B, ATG3, ATG4A, ATG4B, ATG4C, ATG4D, ATG5, ATG7, ATG9A, ATG9B, ATIC, ATM, ATP12A, ATP1B1, ATP2A2, ATP4A, ATP5F1A, ATP5F1B, ATP5IF1, ATP5PB, ATP6AP1, ATP6V0D1, ATP6V1A, ATP6V1B2, ATP6V1G1, ATP6V1H, ATP7B, ATP9B, ATPAF2, ATXN10, AUP1, AURKA, B3GAT3, BABAM2, BAG2, BAG3, BAG4, BAG5, BAG6, BAIAP2, BAK1, BAX, BBC3, BCAP31, BCAS3, BCAT2, BCCIP, BCKDHA, BCKDHB, BCKDK, BCL2, BCL2L1, BCL2L11, BCL2L13, BCL2L2, BCS1L, BECN1, BET1, BEX2, BIRC2, BLMH, BLOC1S1, BLTP3A, BLVRA, BNIP3, BNIP3L, BPNT1, BRIX1, BSG, BST2, BUB3, BYSL, BZW1, BZW2, C1QBP, C9orf72, CA2, CAD, CALCOCO2, CALR, CALU, CAMK2D, CAMKK2, CAND1, CANX, CAP1, CAPN1, CAPN11, CAPN2, CAPNS1, CAPZB, CARM1, CARS1, CARS2, CAT, CAV1, CAV2, CBL, CBR1, CCAR1, CCDC127, CCDC47, CCDC51, CCT2, CCT3, CCT4, CCT5, CCT6A, CCT7, CCT8, CCZ1, CCZ1B, CD44, CD55, CD81, CD9, CDC20, CDC27, CDC34, CDC37, CDC5L, CDC73, CDIPT, CDK1, CDK11A, CDK5RAP1, CDK5RAP3, CDK8, CDKAL1, CDKN2A, CENPB, CERS1, CFAP20, CFL1, CHAF1B, CHCHD10, CHCHD3, CHD4, CHDH, CHEK2, CHMP2A, CHMP5, CHUK, CIAO1, CIAO2A, CISD1, CISD2, CKAP4, CKB, CLEC16A, CLIC1, CLINT1, CLP1, CLPB, CLPP, CLPTM1L, CLTC, CLU, CLUH, CMAS, CNDP2, CNN3, CNOT4, CNOT6L, CNP, COA7, COASY, COG2, COG6, COL11A1, COPA, COPB1, COPB2, COPG1, COPS7B, COPZ1, COQ5, COQ6, CORO1A, CORO1B, CORO1C, CORO7, COX15, CPNE1, CPNE3, CPS1, CPSF2, CPSF6, CPT1A, CPT2, CPVL, CREB1, CRLF3, CRNKL1, CRTAP, CS, CSDE1, CSE1L, CSK, CSNK2A1, CSNK2A2, CSNK2B, CSTF1, CSTF3, CTBP1, CTBP2, CTNNB1, CTNNBL1, CTNND1, CTPS1, CTPS2, CTSK, CTTN, CUL1, CUL2, CUL3, CUL4A, CUL4B, CUL5, CWC22, CYB5R1, CYC1, CYCS, CYP20A1, CYP51A1, DAP3, DARS1, DARS2, DAZAP1, DAZAP2, DBN1, DBR1, DCAF16, DCAF8, DCD, DCN, DCPH1, DCTN4, DCXR, DDB1, DDB2, DDI2, DDOST, DDRGK1, DDX1, DDX17, DDX18, DDX19A, DDX21, DDX23, DDX27, DDX39A, DDX39B, DDX3X, DDX46, DDX47, DDX49, DDX5, DDX52, DDX54, DDX56, DDX6, DEF8, DEK, DELE1, DERA, DGKE, DHFR, DHRS7B, DHTKD1, DHX15, DHX29, DHX30, DHX38, DHX57, DHX9, DIAPH2, DIS3, DISC1, DKC1, DLD, DLST, DMAC2L, DNAJA1, DNAJA2, DNAJA3, DNAJB2, DNAJC13, DNAJC16, DNAJC3, DNAJC7, DNM1L, DNM2, DNMT1, DNPEP, DOCK7, DOCK8, DPM1, DPP3, DPP9, DPYSL2, DPYSL3, DPYSL5, DRG1, DRG2, DSG1, DSG2, DSP, DST, DTL, DTYMK, DUSP1, DUSP9, DYNC1H1, DYNC1I2, DYNC1LI1, E2F3, EARS2, EDC3, EDC4, EED, EEF1A1, EEF1G, EEF2, EFTUD2, EHD1, EHD4, EIF2AK1, EIF2AK2, EIF2B1, EIF2B3, EIF2B5, EIF2S1, EIF2S2, EIF2S3, EIF3A, EIF3B, EIF3C, EIF3D, EIF3E, EIF3F, EIF3G, EIF3I, EIF3L, EIF4A1, EIF4A2, EIF4A3, EIF4G1, EIF4G2, EIF5B, EIPR1, ELAC2, ELAVL1, ELP1, ELP3, ELP5, EMC1, EMC4, EMD, EMG1, EML2, ENO1, EP300, EPB41L3, EPB41L5, EPHA2, EPHX1, EPPK1, EPRS1, EPS15, EPS8, EPS8L2, ERAL1, ERGIC1, ERLIN2, ERO1A, ESYT1, ESYT2, ETF1, ETFB, EWSR1, EXD2, EXOC4, EXOSC10, EXOSC3, EXOSC6, F13A1, FADS2, FADS3, FAF1, FAF2, FAM120A, FAM20B, FANCA, FANCC, FAR1, FARSA, FARSB, FASN, FASTKD4, FASTKD5, FAU, FBL, FBP1, FBXL18, FBXL4, FBXO22, FBXO3, FBXO7, FBXW11, FBXW7, FDPS, FDX1, FDXR, FECH, FEN1, FERMT2, FH, FIG4, FIS1, FKBP15, FKBP4, FKBP8, FLII, FLNA, FLNB, FLNC, FLOT1, FLOT2, FLT3, FMR1, FN3KRP, FNIP2, FNTB, FOXO3, FSCN1, FTMT, FTO, FTSJ3, FUBP3, FUNDC1, FUS, FUT8, FXR1, FXR2, FYCO1, FZD5, G3BP2, G6PD, GABARAP, GABARAPL1, GABARAPL2, GADD45GIP1, GAK, GALK1, GALNT1, GANAB, GAPDH, GAPVD1, GARS1, GART, GATAD2B, GBA1, GBF1, GCC1, GCDH, GCLC, GCN1, GDAP1, GDI1, GDI2, GDPD1, GFAP, GFM1, GFPT1, GFPT2, GGCX, GGT7, GHDC, GHITM, GIGYF2, GINS1, GLB1, GLS, GLT8D1, GLUD1, GLUL, GLYR1, GMDS, GMPPA, GMPS, GNA11, GNA13, GNAI2, GNAS, GNB2, GNL1, GNL2, GNL3, GNPDA1, GOLGA4, GOLGA5, GOLGB1, GOLT1B, GOPC, GORASP2, GOSR1, GOT1, GOT2, GPCPD1, GPD1L, GPD2, GPHN, GPI, GPS1, GPSM1, GPX4, GRHPR, GRN, GRWD1, GSDMD, GSK3A, GSPT1, GSTK1, GSTP1, GTF3C1, GTF3C4, GTF3C5, GTPBP1, GTPBP8, GYS1, H2AJ, HACD3, HACL2, HADHA, HADHB, HARS2, HAT1, HAUS4, HAX1, HBD, HBS1L, HCCS, HDAC1, HDAC2, HDAC3, HDAC6, HDGF, HDHD5, HDLBP, HEATR1, HGH1, HGS, HIF1A, HILPDA, HK1, HK2, HLA-A, HLA-C, HMBS, HMGB1, HMGCS1, HNRNPA1, HNRNPA2B1, HNRNPA3, HNRNPAB, HNRNPC, HNRNPD, HNRNPDL, HNRNPF, HNRNPH1, HNRNPH2, HNRNPK, HNRNPL, HNRNPM, HNRNPR, HNRNPU, HNRNPUL1, HP1BP3, HPF1, HPRT1, HRAS, HS1BP3, HS2ST1, HSD17B10, HSD17B12, HSDL2, HSP90AA1, HSP90AB1, HSP90B1, HSPA13, HSPA1A, HSPA1B, HSPA1L, HSPA2, HSPA4, HSPA4L, HSPA5, HSPA6, HSPA8, HSPA9, HSPB1, HSPD1, HSPG2, HSPH1, HTRA2, HTT, HUWE1, HYOU1, IAPP, IARS1, IARS2, IBA57, IDH1, IDH2, IDH3A, IDH3B, IDH3G, IGF1, IGF2BP1, IGF2BP2, IGF2BP3, IGF2R, IGFBP3, IGH, IKBKG, IL25, IL33, ILF2, ILF3, ILK, IMMT, IMP4, IMPDH2, INTS6, IPO5, IQGAP1, IRAK1, IRF3, IRGM, ISOC2, ISYNA1, ITCH, ITGA6, ITLN1, ITPR2, ITPR3, IVD, JMJD6, JUP, KARS1, KDELR1, KDM3B, KEAP1, KHDRBS1, KHNYN, KIAA0232, KIAA1671, KIDINS220, KIF11, KIF1A, KIF3A, KIF3B, KIF5B, KLF2, KLHL11, KMT2C, KPNA2, KPNA4, KPNA5, KPNA6, KPNB1, KRAS, KRT1, KRT10, KRT15, KRT2, KRT9, KYAT3, L2HGDH, LACTB2, LAMP2, LAMTOR4, LANCL1, LANCL2, LAP3, LARS1, LARS2, LBR, LDB1, LDHA, LDHB, LGALS1, LGALS3BP, LHX6, LIG3, LLGL1, LMAN1, LMCD1, LMNA, LMNB1, LMNB2, LMO7, LOC102724159, LONP1, LONP2, LPCAT3, LRBA, LRCH2, LRCH4, LRPPRC, LRRC40, LRRC47, LRRC57, LRRC59, LRRK2, LTA4H, LUC7L2, LUC7L3, LYAR, LYPLA1, MACROH2A1, MACROH2A2, MADD, MAEA, MAGEB2, MAGED2, MAGOHB, MAGT1, MAIP1, MAOA, MAP1A, MAP1LC3A, MAP1LC3B, MAP1LC3B2, MAP1LC3C, MAP2K1, MAP2K2, MAP2K3, MAP2K7, MAP3K7, MAP4K4, MAPK1, MAPK10, MAPK14, MAPK15, MAPK3, MAPK8, MAPK9, MAPKAPK2, MARCHF5, MARS1, MAT2A, MATR3, MAVS, MBNL2, MBOAT7, MCCC2, MCL1, MCM2, MCM3, MCM4, MCM5, MCM6, MCM7, MCMBP, MCU, MDH1, MEGF8, METAP1, METTL17, METTL3, MFF, MFN1, MFN2, MIEF1, MIF, MINK1, MIOS, MKRN2, MLF2, MMS19, MON1A, MON1B, MON2, MOV10, MRE11, MRI1, MRPL21, MRPL3, MRPL37, MRPL4, MRPL44, MRPS16, MRPS2, MRPS27, MRPS30, MRPS34, MRPS5, MRPS7, MRPS9, MSRB2, MST1, MT-CO2, MT-ND5, MT-ND6, MTA2, MTARC1, MTARC2, MTCH2, MTERF3, MTFP1, MTFR1, MTHFD1, MTM1, MTMR4, MTMR9, MTOR, MTPAP, MTX1, MTX2, MUC1, MUL1, MVB12B, MYBBP1A, MYC, MYH11, MYH2, MYH9, MYLK, MYO18A, MYO19, MYO1B, MYO5C, MYO6, MYO9B, N4BP1, NAA10, NAA15, NAA16, NADK2, NADSYN1, NAE1, NAMPT, NAP1L1, NAPA, NARF, NARS1, NARS2, NAT10, NAXE, NBN, NBR1, NCAPD2, NCKAP1, NCLN, NCOA4, NCS1, NDC1, NDRG1, NDUFA10, NDUFA8, NDUFA9, NDUFAF4, NDUFB10, NDUFS1, NDUFS2, NDUFS3, NDUFS7, NDUFS8, NDUFV1, NEDD4L, NEFL, NEFM, NELFB, NENF, NEXN, NFE2L2, NFKB1, NFKB2, NFS1, NIBAN2, NIPSNAP1, NIPSNAP2, NKAP, NKRF, NLE1, NLRP3, NLRX1, NMD3, NME1, NME3, NME4, NME6, NNT, NOD2, NONO, NOP2, NOP56, NOP58, NOTCH3, NOX4, NPC1, NPEPPS, NPLOC4, NPPA, NR1D1, NR2F6, NR4A1, NRF1, NSDHL, NSF, NSMCE1, NSUN2, NT5C2, NT5DC2, NUCLEOLIN, NUDCD1, NUDT16, NUDT16L1, NUDT19, NUP155, NUP205, NUP214, NUP54, NUP85, NUP88, NUP93, NUP98, NXN, OAS3, OAT, OCIAD1, OCRL, OGT, OIP5, OLA1, OMA1, OPA1, OPTN, ORC5, ORMDL3, OSBP, OSBPL11, OSBPL5, OSBPL8, OSBPL9, OXCT1, OXSR1, P4HA1, P4HA2, P4HB, PA2G4, PABPC1, PABPC4, PACC1, PAF1, PAFAH1B1, PAICS, PAK2, PALLD, PANK4, PAPSS1, PAPSS2, PARD6B, PARK7, PARL, PARP1, PARP14, PATL1, PC, PCBP1, PCBP2, PCK2, PCM1, PCMTD2, PCNA, PCYOX1, PDCD6, PDCD6IP, PDE12, PDE2A, PDHA1, PDHB, PDIA3, PDIA6, PDK1, PDK2, PDK3, PDLIM5, PDP1, PDXDC1, PEDS1, PEDS1-UBE2V1, PEG3, PELO, PES1, PEX1, PEX13, PEX2, PFAS, PFKFB3, PFKL, PFKM, PFKP, PGAM1, PGAM5, PGD, PGK1, PGK2, PGM1, PGM2, PGM3, PGRMC2, PGS1, PHAF1, PHB1, PHB2, PHF6, PHGDH, PI4K2A, PI4KA, PI4KB, PICALM, PIGK, PIGS, PIGT, PIK3C3, PIK3R4, PIN1, PINK1, PIP4K2B, PIP4K2C, PIP4P2, PITRM1, PKM, PKN1, PKN2, PLAA, PLCG1, PLEC, PLEKHA1, PLOD2, PLRG1, PLSCR1, PLSCR3, PM20D2, PMPCA, PMPCB, PMS2, PNO1, PNP, POFUT1, POLA2, POLD1, POLD2, POLG, POLR1C, POLR2B, POLR2H, POLR3A, POLR3B, POR, PPARGC1A, PPAT, PPFIA1, PPFIBP1, PPIB, PPIL4, PPM1B, PPM1F, PPM1G, PPM1L, PPME1, PPOX, PPP1R18, PPP1R7, PPP2CA, PPP2R1A, PPP2R2A, PPP2R2D, PPP2R5C, PPP3CA, PPP5C, PPTC7, PPWD1, PRAF2, PRCC, PRDX1, PRDX4, PRDX6, PREB, PREP, PRIM1, PRIM2, PRKAA1, PRKAA2, PRKACA, PRKACB, PRKAG1, PRKAR1A, PRKAR2A, PRKCD, PRKCI, PRKD2, PRKD3, PRKDC, PRKN, PRMT1, PRMT3, PRMT5, PRP4K, PRPF19, PRPF3, PRPF31, PRPF38A, PRPF38B, PRPF4, PRPF6, PRPF8, PRPS1, PRPS2, PRPSAP1, PRUNE2, PSAT1, PSMA7, PSMB2, PSMB5, PSMB8, PSMC1, PSMC3, PSMC4, PSMC5, PSMC6, PSMD1, PSMD11, PSMD12, PSMD13, PSMD14, PSMD2, PSMD3, PSMD4, PSMD6, PSMD8, PSME3, PSMG2, PSMG3, PSPC1, PTBP1, PTCD3, PTEN, PTGES2, PTGES3, PTPMT1, PTPN1, PTPN11, PTRH2, PUF60, PUM2, PUS1, PWP1, PYCR1, PYCR2, PYGB, PYGL, QARS1, RAB10, RAB11FIP5, RAB13, RAB1B, RAB21, RAB35, RAB5A, RAB5B, RAB7A, RABAC1, RABGAP1, RABGEF1, RABIF, RABL3, RACGAP1, RACK1, RAD23B, RAD9A, RAI14, RALGAPA1, RAN, RANBP2, RANGAP1, RAP1B, RARS1, RB1CC1, RBBP4, RBBP5, RBBP7, RBM12, RBM14, RBM22, RBM25, RBM39, RBM4B, RBMX, RBX1, RCAN1, RCC1L, RCC2, RCN1, RDH13, RDH14, RECQL, REEP4, REEP5, RELA, RELL1, RETREG1, RFC1, RFC2, RFC3, RFC5, RFWD3, RHBDD2, RHEB, RHOA, RHOT1, RHOT2, RIC8A, RIGI, RILP, RIMOC1, RIPK1, RIPK3, RMC1, RMDN3, RMP64, RNF103, RNF121, RNF14, RNF26, RNF31, RNF41, RNH1, RNPEP, RO60, ROCK2, RPA1, RPF1, RPL10, RPL10A, RPL11, RPL12, RPL13, RPL13A, RPL14, RPL15, RPL17, RPL18, RPL18A, RPL19, RPL21, RPL22, RPL24, RPL27A, RPL28, RPL29, RPL3, RPL32, RPL34, RPL35A, RPL36, RPL38, RPL4, RPL5, RPL6, RPL7, RPL7A, RPL7L1, RPL8, RPL9, RPLP0, RPN1, RPN2, RPS11, RPS12, RPS14, RPS15A, RPS16, RPS17, RPS18, RPS2, RPS20, RPS23, RPS25, RPS26, RPS27A, RPS27L, RPS3, RPS3A, RPS4X, RPS5, RPS6, RPS6KA1, RPS6KA3, RPS8, RPS9, RPSA, RPTOR, RPUSD3, RRAGA, RRAGC, RRM1, RSL1D1, RTCB, RTF1, RTN3, RTN4, RUBCN, RUVBL1, RUVBL2, SACM1L, SAE1, SAMHD1, SAMM50, SAR1A, SAR1B, SARAF, SARS1, SARS2, SBF1, SCAMP3, SCD, SCFD1, SCO2, SCRIB, SCRN1, SCYL1, SDCBP, SDHA, SDR39U1, SEC16A, SEC22B, SEC23A, SEC23B, SEC24A, SEC24B, SEC24C, SEC31A, SEC61A1, SEC61B, SEC61G, SEC62, SEC63, SEH1L, SELENBP1, SENP3, SENP6, SEPTIN10, SEPTIN11, SEPTIN2, SEPTIN7, SEPTIN8, SEPTIN9, SERPINA12, SERPINB1, SERPINB6, SERPINH1, SESN2, SF1, SF3A1, SF3A2, SF3B1, SF3B2, SFPQ, SFXN1, SFXN3, SGPL1, SGTA, SH3GLB1, SH3GLB2, SHC1, SHMT1, SHMT2, SHPK, SIAH1, SIAH3, SIRT1, SIRT2, SIRT3, SIRT4, SIRT5, SKP1, SKP2, SLC12A2, SLC12A4, SLC12A6, SLC16A1, SLC25A1, SLC25A10, SLC25A12, SLC25A13, SLC25A20, SLC25A22, SLC25A24, SLC25A25, SLC25A3, SLC25A4, SLC25A46, SLC25A5, SLC2A3, SLC31A1, SLC33A1, SLC35A3, SLC35E1, SLC38A7, SLC3A2, SLC75A1, SLC7A11, SLFN11, SMAD2, SMAD3, SMARCA4, SMARCA5, SMARCAD1, SMARCD1, SMARCD2, SMC1A, SMC2, SMS, SMU1, SMURF1, SNAP47, SNCA, SND1, SNRNP200, SNRNP40, SNRNP70, SNTB2, SNX1, SNX17, SNX2, SNX27, SNX3, SNX30, SNX4, SNX6, SNX9, SOAT1, SORD, SPATA18, SPATA33, SPCS2, SPECC1, SPG21, SPHK2, SPTAN1, SPTBN1, SPTBN2, SPTLC1, SPTLC2, SQSTM1, SRC, SREBF1, SREBF2, SRP54, SRP68, SRP72, SRPK1, SRPRA, SRPRB, SRRM2, SRRT, SRSF1, SRSF3, SRSF4, SRSF6, SSB, SSBP1, SSRP1, ST13, ST7, STAM, STAM2, STARD7, STAT3, STEAP3, STIM1, STIP1, STK11IP, STK26, STK3, STK38, STK4, STOM, STOML2, STRAP, STRN4, STT3A, STT3B, STUB1, STX10, STX12, STX16, STX17, STX8, STXBP1, SUCLA2, SUCLG2, SUDS3, SUGT1, SUN1, SUN2, SWAP70, SYNCRIP, SYNE2, SYNGR2, SYNJ2BP, TAB1, TACSTD2, TAF5, TAFAZZIN, TALDO1, TAMM41, TAOK2, TARDBP, TARS1, TARS2, TAX1BP1, TBC1D15, TBC1D17, TBC1D22A, TBC1D24, TBC1D4, TBC1D5, TBCE, TBK1, TBL1XR1, TBL2, TCHP, TCP1, TDRKH, TECR, TES, TEX10, TFAM, TFE3, TFEB, TFG, TFRC, TGFB1, TGM2, THAP11, THOC2, THOP1, THUMPD1, THUMPD3, TIGAR, TIMM23, TIMM44, TIPE1, TJP2, TLK2, TLN1, TLR4, TM9SF3, TMBIM6, TMED1, TMED5, TMED9, TMEM11, TMEM131, TMEM165, TMEM33, TMEM43, TMPO, TMX3, TNF, TNFRSF8, TNPO1, TNRC6A, TNRC6B, TOM1, TOMM20, TOMM22, TOMM40, TOMM5, TOMM6, TOMM7, TOMM70, TOP1, TOR1AIP1, TOR1AIP2, TP53, TPD52, TPP1, TPP2, TPT1, TRA2B, TRABD, TRAF2, TRAF6, TRAFD1, TRAP1, TRAPPC12, TRIM21, TRIM25, TRIM26, TRIM27, TRIM28, TRIM4, TRIM5, TRIP11, TRIP13, TRIP6, TRMT1, TRMT10C, TRMT5, TRMU, TRNT1, TRPV4, TSC2, TSEN2, TSG101, TSLIG3A, TSLIG3B, TSPO, TSR1, TST, TTC1, TTC38, TTC9C, TTLL12, TUBA1A, TUBA1B, TUBA1C, TUBA4A, TUBA8, TUBAL3, TUBB, TUBB2A, TUBB2B, TUBB3, TUBB4A, TUBB4B, TUBB6, TUBG1, TUBGCP3, TUFM, TUG1, TXN, TXNIP, U2AF1, U2AF2, U2SURP, UAP1L1, UBA1, UBA2, UBA3, UBA52, UBAP2L, UBB, UBC, UBE2A, UBE2D1, UBE2D2, UBE2D3, UBE2D4, UBE2E2, UBE2E3, UBE2G2, UBE2J2, UBE2K, UBE2L3, UBE2N, UBE2V1, UBE2Z, UBLCP1, UBQLN1, UBR4, UBXN1, UBXN6, UCHL1, UCK2, UCKL1, UCP1, UFL1, UFSP2, UGDH, UGP2, UHRF1, ULK1, ULK2, UMPS, UPF1, UPF2, UQCRC1, UQCRC2, USP14, USP15, USP25, USP30, USP33, USP35, USP36, USP39, USP47, USP8, USP9X, UTP18, UVRAG, UXS1, VAC14, VAMP7, VAPA, VAPB, VARS1, VCAM1, VCP, VDAC1, VDAC2, VDAC3, VIM, VIPAS39, VMP1, VPS13A, VPS13C, VPS13D, VPS16, VPS25, VPS26A, VPS26B, VPS26C, VPS28, VPS29, VPS35, VPS37A, VPS37C, VPS41, VPS45, VTN, VWA8, WARS1, WASHC4, WDFY1, WDHD1, WDR1, WDR12, WDR18, WDR24, WDR26, WDR41, WDR45, WDR46, WDR59, WDR6, WDR70, WDR75, WDR77, WFS1, WHR1, WIPI1, WIPI2, WRNIP1, WTAP, WWOX, WWTR1, XBP1, XIAP, XPO1, XRCC5, XRCC6, XRN1, XRN2, YARS1, YARS2, YBX1, YES1, YKT6, YME1L1, YTHDC1, YTHDC2, YTHDF2, YWHAB, YWHAE, YWHAG, YWHAH, YWHAZ, ZBTB17, ZC3H15, ZC3H18, ZC3H7B, ZC3HAV1, ZDHHC13, ZFYVE1, ZFYVE16, ZNF277, ZNF326, ZNF512, ZNF622

Column: Table1.xlsx-Mitophagy_Ion_Channel-A1BG
Genes (1948): A2M, AAAS, AAMP, AARS1, AARS2, ABAT, ABCB10, ABCB7, ABCC1, ABCC5, ABCD3, ABCE1, ABCF1, ABCF2, ABCF3, ABHD12, ABI2, ACAA2, ACACA, ACAD11, ACAD9, ACADSB, ACADVL, ACAT1, ACBD3, ACIN1, ACLY, ACO2, ACOT2, ACOT9, ACOX1, ACSF3, ACSL3, ACSL4, ACSL5, ACTB, ACTBL2, ACTC1, ACTG1, ACTL6A, ACTN1, ACTN4, ACTR10, ACTR1A, ACTR2, ACTR3, ACTRT1, ADAM17, ADCY10, ADD3, ADH5, ADO, ADPGK, ADSL, ADSS2, AFG2A, AFG3L2, AGK, AGO2, AGPS, AHCY, AHCYL1, AHSA1, AHSG, AIFM1, AIMP2, AJUBA, AK2, AKAP1, AKAP11, AKAP8L, AKR1E2, AKT1, ALB, ALDH16A1, ALDH18A1, ALDH1B1, ALDH2, ALDH3A2, ALDH5A1, ALDH7A1, ALDH9A1, ALDOA, ALG1, AMBRA1, AMFR, ANAPC7, ANGEL1, ANKFY1, ANKRD13A, ANKRD27, ANLN, ANO6, ANP32B, ANXA1, ANXA2, ANXA5, AP1B1, AP1G1, AP1M1, AP2A1, AP2A2, AP2M1, AP3B1, AP3D1, AP3M1, APAF1, APBB1, APEH, APEX1, APMAP, APOB, APP, APRT, ARCN1, ARF1, ARF4, ARFIP2, ARHGAP1, ARHGAP26, ARHGEF1, ARHGEF2, ARIH1, ARIH2, ARL6IP5, ARL8B, ARMC10, ARMCX2, ARMCX3, ARPC2, ARPC4, ASMTL, ASNS, ASS1, ATAD3A, ATAD3B, ATAD3C, ATF5, ATG10, ATG12, ATG13, ATG14, ATG16L1, ATG2A, ATG2B, ATG3, ATG4A, ATG4B, ATG4C, ATG4D, ATG5, ATG7, ATG9A, ATG9B, ATIC, ATM, ATP12A, ATP13A2, ATP1B1, ATP2A2, ATP4A, ATP5F1A, ATP5F1B, ATP5IF1, ATP5PB, ATP6AP1, ATP6V0D1, ATP6V1A, ATP6V1B2, ATP6V1G1, ATP6V1H, ATP7B, ATP9B, ATPAF2, ATXN10, AUP1, AURKA, B3GAT3, BABAM2, BAG2, BAG3, BAG4, BAG5, BAG6, BAIAP2, BAK1, BAX, BBC3, BCAP31, BCAS3, BCAT2, BCCIP, BCKDHA, BCKDHB, BCKDK, BCL2, BCL2L1, BCL2L11, BCL2L13, BCL2L2, BCS1L, BECN1, BECN2, BET1, BEX2, BIRC2, BLMH, BLOC1S1, BLTP3A, BLVRA, BNIP3, BNIP3L, BPNT1, BRIX1, BSG, BST2, BUB3, BYSL, BZW1, BZW2, C1QBP, C9orf72, CA2, CAD, CALCOCO2, CALR, CALU, CAMK2D, CAMKK2, CAND1, CANX, CAP1, CAPN1, CAPN11, CAPN2, CAPNS1, CAPZB, CARM1, CARS1, CARS2, CAT, CAV1, CAV2, CBL, CBR1, CCAR1, CCDC127, CCDC47, CCDC51, CCT2, CCT3, CCT4, CCT5, CCT6A, CCT7, CCT8, CCZ1, CCZ1B, CD44, CD55, CD81, CD9, CDC20, CDC27, CDC34, CDC37, CDC5L, CDC73, CDIPT, CDK1, CDK11A, CDK5RAP1, CDK5RAP3, CDK8, CDKAL1, CDKN2A, CENPB, CERS1, CFAP20, CFL1, CHAF1B, CHCHD10, CHCHD3, CHD4, CHDH, CHEK2, CHMP2A, CHMP5, CHUK, CIAO1, CIAO2A, CISD1, CISD2, CKAP4, CKB, CLEC16A, CLIC1, CLINT1, CLP1, CLPB, CLPP, CLPTM1L, CLTC, CLU, CLUH, CMAS, CNDP2, CNN3, CNOT4, CNOT6L, CNP, COA7, COASY, COG2, COG6, COL11A1, COPA, COPB1, COPB2, COPG1, COPS7B, COPZ1, COQ5, COQ6, CORO1A, CORO1B, CORO1C, CORO7, COX15, CPNE1, CPNE3, CPS1, CPSF2, CPSF6, CPT1A, CPT2, CPVL, CREB1, CRLF3, CRNKL1, CRTAP, CS, CSDE1, CSE1L, CSK, CSNK2A1, CSNK2A2, CSNK2B, CSTF1, CSTF3, CTBP1, CTBP2, CTNNB1, CTNNBL1, CTNND1, CTPS1, CTPS2, CTSK, CTTN, CUL1, CUL2, CUL3, CUL4A, CUL4B, CUL5, CWC22, CYB5R1, CYC1, CYCS, CYP20A1, CYP51A1, DAP3, DARS1, DARS2, DAZAP1, DAZAP2, DBN1, DBR1, DCAF16, DCAF8, DCD, DCN, DCPH1, DCTN4, DCXR, DDB1, DDB2, DDI2, DDOST, DDRGK1, DDX1, DDX17, DDX18, DDX19A, DDX21, DDX23, DDX27, DDX39A, DDX39B, DDX3X, DDX46, DDX47, DDX49, DDX5, DDX52, DDX54, DDX56, DDX6, DEF8, DEK, DELE1, DERA, DGKE, DHFR, DHRS7B, DHTKD1, DHX15, DHX29, DHX30, DHX38, DHX57, DHX9, DIAPH2, DIS3, DISC1, DKC1, DLD, DLST, DMAC2L, DNAJA1, DNAJA2, DNAJA3, DNAJB2, DNAJC13, DNAJC16, DNAJC3, DNAJC7, DNM1L, DNM2, DNMT1, DNPEP, DOCK7, DOCK8, DPM1, DPP3, DPP9, DPYSL2, DPYSL3, DPYSL5, DRG1, DRG2, DSG1, DSG2, DSP, DST, DTL, DTYMK, DUSP1, DUSP9, DYNC1H1, DYNC1I2, DYNC1LI1, E2F3, EARS2, EDC3, EDC4, EED, EEF1A1, EEF1G, EEF2, EFTUD2, EHD1, EHD4, EIF2AK1, EIF2AK2, EIF2B1, EIF2B3, EIF2B5, EIF2S1, EIF2S2, EIF2S3, EIF3A, EIF3B, EIF3C, EIF3D, EIF3E, EIF3F, EIF3G, EIF3I, EIF3L, EIF4A1, EIF4A2, EIF4A3, EIF4G1, EIF4G2, EIF5B, EIPR1, ELAC2, ELAVL1, ELP1, ELP3, ELP5, EMC1, EMC4, EMD, EMG1, EML2, ENO1, EP300, EPB41L3, EPB41L5, EPHA2, EPHX1, EPPK1, EPRS1, EPS15, EPS8, EPS8L2, ERAL1, ERGIC1, ERLIN2, ERO1A, ESYT1, ESYT2, ETF1, ETFB, EWSR1, EXD2, EXOC4, EXOSC10, EXOSC3, EXOSC6, F13A1, FADS2, FADS3, FAF1, FAF2, FAM120A, FAM20B, FANCA, FANCC, FAR1, FARSA, FARSB, FASN, FASTKD4, FASTKD5, FAU, FBL, FBP1, FBXL18, FBXL4, FBXO22, FBXO3, FBXO7, FBXW11, FBXW7, FDPS, FDX1, FDXR, FECH, FEN1, FERMT2, FH, FIG4, FIS1, FKBP15, FKBP4, FKBP8, FLII, FLNA, FLNB, FLNC, FLOT1, FLOT2, FLT3, FMR1, FN3KRP, FNIP2, FNTB, FOXO3, FSCN1, FTMT, FTO, FTSJ3, FUBP3, FUNDC1, FUNDC2, FUS, FUT8, FXR1, FXR2, FYCO1, FZD5, G3BP2, G6PD, GABARAP, GABARAPL1, GABARAPL2, GADD45GIP1, GAK, GALK1, GALNT1, GANAB, GAPDH, GAPVD1, GARS1, GART, GATAD2B, GBA1, GBF1, GCC1, GCDH, GCLC, GCN1, GDAP1, GDI1, GDI2, GDPD1, GFAP, GFM1, GFPT1, GFPT2, GGCX, GGT7, GHDC, GHITM, GIGYF2, GINS1, GLB1, GLS, GLT8D1, GLUD1, GLUL, GLYR1, GMDS, GMPPA, GMPS, GNA11, GNA13, GNAI2, GNAS, GNB2, GNL1, GNL2, GNL3, GNPDA1, GOLGA4, GOLGA5, GOLGB1, GOLT1B, GOPC, GORASP2, GOSR1, GOT1, GOT2, GPCPD1, GPD1L, GPD2, GPHN, GPI, GPS1, GPSM1, GPX4, GRHPR, GRN, GRWD1, GSDMD, GSK3A, GSPT1, GSTK1, GSTP1, GTF3C1, GTF3C4, GTF3C5, GTPBP1, GTPBP8, GYS1, H2AJ, HACD3, HACL2, HADHA, HADHB, HARS2, HAT1, HAUS4, HAX1, HBD, HBS1L, HCCS, HDAC1, HDAC2, HDAC3, HDAC6, HDGF, HDHD5, HDLBP, HEATR1, HGH1, HGS, HIF1A, HILPDA, HK1, HK2, HLA-A, HLA-C, HMBS, HMGB1, HMGCS1, HNRNPA1, HNRNPA2B1, HNRNPA3, HNRNPAB, HNRNPC, HNRNPD, HNRNPDL, HNRNPF, HNRNPH1, HNRNPH2, HNRNPK, HNRNPL, HNRNPM, HNRNPR, HNRNPU, HNRNPUL1, HP1BP3, HPF1, HPRT1, HRAS, HS1BP3, HS2ST1, HSD17B10, HSD17B12, HSDL2, HSP90AA1, HSP90AB1, HSP90B1, HSPA13, HSPA1A, HSPA1B, HSPA1L, HSPA2, HSPA4, HSPA4L, HSPA5, HSPA6, HSPA8, HSPA9, HSPB1, HSPD1, HSPG2, HSPH1, HTRA2, HTT, HUWE1, HYOU1, IAPP, IARS1, IARS2, IBA57, IDH1, IDH2, IDH3A, IDH3B, IDH3G, IGF1, IGF2BP1, IGF2BP2, IGF2BP3, IGF2R, IGFBP3, IGH, IKBKG, IL25, IL33, ILF2, ILF3, ILK, IMMT, IMP4, IMPDH2, INTS6, IPO5, IQGAP1, IRAK1, IRF3, IRGM, ISOC2, ISYNA1, ITCH, ITGA6, ITLN1, ITPR2, ITPR3, IVD, JMJD6, JUP, KARS1, KDELR1, KDM3B, KEAP1, KHDRBS1, KHNYN, KIAA0232, KIAA1671, KIDINS220, KIF11, KIF1A, KIF3A, KIF3B, KIF5B, KLF2, KLHL11, KMT2C, KPNA2, KPNA4, KPNA5, KPNA6, KPNB1, KRAS, KRT1, KRT10, KRT15, KRT2, KRT9, KYAT3, L2HGDH, LACTB2, LAMP2, LAMTOR4, LANCL1, LANCL2, LAP3, LARS1, LARS2, LBR, LDB1, LDHA, LDHB, LGALS1, LGALS3BP, LHX6, LIG3, LLGL1, LMAN1, LMCD1, LMNA, LMNB1, LMNB2, LMO7, LOC102724159, LONP1, LONP2, LPCAT3, LRBA, LRCH2, LRCH4, LRPPRC, LRRC40, LRRC47, LRRC57, LRRC59, LRRK2, LTA4H, LUC7L2, LUC7L3, LYAR, LYPLA1, MACROH2A1, MACROH2A2, MADD, MAEA, MAGEB2, MAGED2, MAGOHB, MAGT1, MAIP1, MAOA, MAP1A, MAP1LC3A, MAP1LC3B, MAP1LC3B2, MAP1LC3C, MAP2K1, MAP2K2, MAP2K3, MAP2K7, MAP3K7, MAP4K4, MAPK1, MAPK10, MAPK14, MAPK15, MAPK3, MAPK8, MAPK9, MAPKAPK2, MARCHF5, MARK2, MARS1, MAT2A, MATR3, MAVS, MBNL2, MBOAT7, MCCC2, MCL1, MCM2, MCM3, MCM4, MCM5, MCM6, MCM7, MCMBP, MCU, MDH1, MEGF8, METAP1, METTL17, METTL3, MFF, MFN1, MFN2, MIEF1, MIF, MINK1, MIOS, MKRN2, MLF2, MMS19, MON1A, MON1B, MON2, MOV10, MRE11, MRI1, MRPL21, MRPL3, MRPL37, MRPL4, MRPL44, MRPS16, MRPS2, MRPS27, MRPS30, MRPS34, MRPS5, MRPS7, MRPS9, MSRB2, MST1, MT-CO2, MT-ND5, MT-ND6, MTA2, MTARC1, MTARC2, MTCH2, MTERF3, MTFP1, MTFR1, MTHFD1, MTM1, MTMR4, MTMR9, MTOR, MTPAP, MTX1, MTX2, MUC1, MUL1, MVB12B, MYBBP1A, MYC, MYH11, MYH2, MYH9, MYLK, MYO18A, MYO19, MYO1B, MYO5C, MYO6, MYO9B, N4BP1, NAA10, NAA15, NAA16, NADK2, NADSYN1, NAE1, NAMPT, NAP1L1, NAPA, NARF, NARS1, NARS2, NAT10, NAXE, NBN, NBR1, NCAPD2, NCKAP1, NCLN, NCOA4, NCS1, NDC1, NDRG1, NDUFA10, NDUFA8, NDUFA9, NDUFAF4, NDUFB10, NDUFS1, NDUFS2, NDUFS3, NDUFS7, NDUFS8, NDUFV1, NEDD4L, NEFL, NEFM, NELFB, NENF, NEXN, NFE2L2, NFKB1, NFKB2, NFS1, NIBAN2, NIPSNAP1, NIPSNAP2, NKAP, NKRF, NLE1, NLRP3, NLRX1, NMD3, NME1, NME3, NME4, NME6, NNT, NOD2, NONO, NOP2, NOP56, NOP58, NOTCH3, NOX4, NPC1, NPEPPS, NPLOC4, NPPA, NR1D1, NR2F6, NR4A1, NRF1, NSDHL, NSF, NSMCE1, NSUN2, NT5C2, NT5DC2, NUCLEOLIN, NUDCD1, NUDT16, NUDT16L1, NUDT19, NUP155, NUP205, NUP214, NUP54, NUP85, NUP88, NUP93, NUP98, NXN, OAS3, OAT, OCIAD1, OCRL, OGT, OIP5, OLA1, OMA1, OPA1, OPTN, ORC5, ORMDL3, OSBP, OSBPL11, OSBPL5, OSBPL8, OSBPL9, OXCT1, OXSR1, P4HA1, P4HA2, P4HB, PA2G4, PABPC1, PABPC4, PACC1, PAF1, PAFAH1B1, PAICS, PAK2, PALLD, PANK4, PAPSS1, PAPSS2, PARD6B, PARK7, PARL, PARP1, PARP14, PATL1, PC, PCBP1, PCBP2, PCK2, PCM1, PCMTD2, PCNA, PCYOX1, PDCD6, PDCD6IP, PDE12, PDE2A, PDHA1, PDHB, PDIA3, PDIA6, PDK1, PDK2, PDK3, PDLIM5, PDP1, PDXDC1, PEDS1, PEDS1-UBE2V1, PEG3, PELO, PES1, PEX1, PEX13, PEX2, PFAS, PFKFB3, PFKL, PFKM, PFKP, PGAM1, PGAM5, PGD, PGK1, PGK2, PGM1, PGM2, PGM3, PGRMC2, PGS1, PHAF1, PHB1, PHB2, PHF6, PHGDH, PI4K2A, PI4KA, PI4KB, PICALM, PIGK, PIGS, PIGT, PIK3C3, PIK3R4, PIN1, PINK1, PIP4K2B, PIP4K2C, PIP4P2, PITRM1, PKM, PKN1, PKN2, PLAA, PLCG1, PLEC, PLEKHA1, PLOD2, PLRG1, PLSCR1, PLSCR3, PM20D2, PMPCA, PMPCB, PMS2, PNO1, PNP, POFUT1, POLA2, POLD1, POLD2, POLG, POLR1C, POLR2B, POLR2H, POLR3A, POLR3B, POR, PPARGC1A, PPAT, PPFIA1, PPFIBP1, PPIB, PPIL4, PPM1B, PPM1F, PPM1G, PPM1L, PPME1, PPOX, PPP1R18, PPP1R7, PPP2CA, PPP2R1A, PPP2R2A, PPP2R2D, PPP2R5C, PPP3CA, PPP5C, PPTC7, PPWD1, PRAF2, PRCC, PRDX1, PRDX4, PRDX6, PREB, PREP, PRIM1, PRIM2, PRKAA1, PRKAA2, PRKACA, PRKACB, PRKAG1, PRKAR1A, PRKAR2A, PRKCD, PRKCI, PRKD2, PRKD3, PRKDC, PRKN, PRMT1, PRMT3, PRMT5, PRP4K, PRPF19, PRPF3, PRPF31, PRPF38A, PRPF38B, PRPF4, PRPF6, PRPF8, PRPS1, PRPS2, PRPSAP1, PRUNE2, PSAT1, PSMA7, PSMB2, PSMB5, PSMB8, PSMC1, PSMC3, PSMC4, PSMC5, PSMC6, PSMD1, PSMD11, PSMD12, PSMD13, PSMD14, PSMD2, PSMD3, PSMD4, PSMD6, PSMD8, PSME3, PSMG2, PSMG3, PSPC1, PTBP1, PTCD3, PTEN, PTGES2, PTGES3, PTPMT1, PTPN1, PTPN11, PTRH2, PUF60, PUM2, PUS1, PWP1, PYCR1, PYCR2, PYGB, PYGL, QARS1, RAB10, RAB11FIP5, RAB13, RAB1B, RAB21, RAB35, RAB5A, RAB5B, RAB7A, RABAC1, RABGAP1, RABGEF1, RABIF, RABL3, RACGAP1, RACK1, RAD23B, RAD9A, RAI14, RALGAPA1, RAN, RANBP2, RANGAP1, RAP1B, RARS1, RB1CC1, RBBP4, RBBP5, RBBP7, RBM12, RBM14, RBM22, RBM25, RBM39, RBM4B, RBMX, RBX1, RCAN1, RCC1L, RCC2, RCN1, RDH13, RDH14, RECQL, REEP4, REEP5, RELA, RELL1, RETREG1, RFC1, RFC2, RFC3, RFC5, RFWD3, RHBDD2, RHEB, RHOA, RHOT1, RHOT2, RIC8A, RIGI, RILP, RIMOC1, RIPK1, RIPK3, RMC1, RMDN3, RMP64, RNF103, RNF121, RNF14, RNF26, RNF31, RNF41, RNH1, RNPEP, RO60, ROCK2, RPA1, RPF1, RPL10, RPL10A, RPL11, RPL12, RPL13, RPL13A, RPL14, RPL15, RPL17, RPL18, RPL18A, RPL19, RPL21, RPL22, RPL24, RPL27A, RPL28, RPL29, RPL3, RPL32, RPL34, RPL35A, RPL36, RPL38, RPL4, RPL5, RPL6, RPL7, RPL7A, RPL7L1, RPL8, RPL9, RPLP0, RPN1, RPN2, RPS11, RPS12, RPS14, RPS15A, RPS16, RPS17, RPS18, RPS2, RPS20, RPS23, RPS25, RPS26, RPS27A, RPS27L, RPS3, RPS3A, RPS4X, RPS5, RPS6, RPS6KA1, RPS6KA3, RPS8, RPS9, RPSA, RPTOR, RPUSD3, RRAGA, RRAGC, RRM1, RSL1D1, RTCB, RTF1, RTN3, RTN4, RUBCN, RUVBL1, RUVBL2, SACM1L, SAE1, SAMHD1, SAMM50, SAR1A, SAR1B, SARAF, SARS1, SARS2, SBF1, SCAMP3, SCD, SCFD1, SCO2, SCRIB, SCRN1, SCYL1, SDCBP, SDHA, SDR39U1, SEC16A, SEC22B, SEC23A, SEC23B, SEC24A, SEC24B, SEC24C, SEC31A, SEC61A1, SEC61B, SEC61G, SEC62, SEC63, SEH1L, SELENBP1, SENP3, SENP6, SEPTIN10, SEPTIN11, SEPTIN2, SEPTIN7, SEPTIN8, SEPTIN9, SERPINA12, SERPINB1, SERPINB6, SERPINH1, SESN2, SF1, SF3A1, SF3A2, SF3B1, SF3B2, SFPQ, SFXN1, SFXN3, SGPL1, SGTA, SH3GLB1, SH3GLB2, SHC1, SHMT1, SHMT2, SHPK, SIAH1, SIAH3, SIRT1, SIRT2, SIRT3, SIRT4, SIRT5, SKP1, SKP2, SLC12A2, SLC12A4, SLC12A6, SLC16A1, SLC25A1, SLC25A10, SLC25A12, SLC25A13, SLC25A20, SLC25A22, SLC25A24, SLC25A25, SLC25A3, SLC25A4, SLC25A46, SLC25A5, SLC2A3, SLC31A1, SLC33A1, SLC35A3, SLC35E1, SLC38A7, SLC3A2, SLC75A1, SLC7A11, SLFN11, SMAD2, SMAD3, SMARCA4, SMARCA5, SMARCAD1, SMARCD1, SMARCD2, SMC1A, SMC2, SMS, SMU1, SMURF1, SNAP47, SNCA, SND1, SNRNP200, SNRNP40, SNRNP70, SNTB2, SNX1, SNX17, SNX2, SNX27, SNX3, SNX30, SNX4, SNX6, SNX7, SNX9, SOAT1, SORD, SPATA18, SPATA33, SPCS2, SPECC1, SPG21, SPHK2, SPTAN1, SPTBN1, SPTBN2, SPTLC1, SPTLC2, SQSTM1, SRC, SREBF1, SREBF2, SRP54, SRP68, SRP72, SRPK1, SRPRA, SRPRB, SRRM2, SRRT, SRSF1, SRSF3, SRSF4, SRSF6, SSB, SSBP1, SSRP1, ST13, ST7, STAM, STAM2, STARD7, STAT3, STEAP3, STIM1, STIP1, STK11IP, STK26, STK3, STK38, STK4, STOM, STOML2, STRAP, STRN4, STT3A, STT3B, STUB1, STX10, STX12, STX16, STX17, STX8, STXBP1, SUCLA2, SUCLG2, SUDS3, SUGT1, SUN1, SUN2, SWAP70, SYNCRIP, SYNE2, SYNGR2, SYNJ2BP, TAB1, TACSTD2, TAF5, TAFAZZIN, TALDO1, TAMM41, TAOK2, TARDBP, TARS1, TARS2, TAX1BP1, TBC1D15, TBC1D17, TBC1D22A, TBC1D24, TBC1D4, TBC1D5, TBCE, TBK1, TBL1XR1, TBL2, TCHP, TCP1, TDRKH, TECR, TES, TEX10, TFAM, TFE3, TFEB, TFG, TFRC, TGFB1, TGM2, THAP11, THOC2, THOP1, THUMPD1, THUMPD3, TIGAR, TIMM23, TIMM44, TIPE1, TJP2, TLK2, TLN1, TLR4, TM9SF3, TMBIM6, TMED1, TMED5, TMED9, TMEM11, TMEM131, TMEM165, TMEM33, TMEM43, TMPO, TMX3, TNF, TNFRSF8, TNPO1, TNRC6A, TNRC6B, TOM1, TOMM20, TOMM22, TOMM40, TOMM5, TOMM6, TOMM7, TOMM70, TOP1, TOR1AIP1, TOR1AIP2, TP53, TPD52, TPP1, TPP2, TPT1, TRA2B, TRABD, TRAF2, TRAF6, TRAFD1, TRAP1, TRAPPC12, TRIM21, TRIM25, TRIM26, TRIM27, TRIM28, TRIM4, TRIM5, TRIP11, TRIP13, TRIP6, TRMT1, TRMT10C, TRMT5, TRMU, TRNT1, TRPV4, TSC2, TSEN2, TSG101, TSLIG3A, TSLIG3B, TSPO, TSR1, TST, TTC1, TTC38, TTC9C, TTLL12, TUBA1A, TUBA1B, TUBA1C, TUBA4A, TUBA8, TUBAL3, TUBB, TUBB2A, TUBB2B, TUBB3, TUBB4A, TUBB4B, TUBB6, TUBG1, TUBGCP3, TUFM, TUG1, TXN, TXNIP, U2AF1, U2AF2, U2SURP, UAP1L1, UBA1, UBA2, UBA3, UBA52, UBAP2L, UBB, UBC, UBE2A, UBE2D1, UBE2D2, UBE2D3, UBE2D4, UBE2E2, UBE2E3, UBE2G2, UBE2J2, UBE2K, UBE2L3, UBE2N, UBE2V1, UBE2Z, UBLCP1, UBQLN1, UBR4, UBXN1, UBXN6, UCHL1, UCK2, UCKL1, UCP1, UFL1, UFSP2, UGDH, UGP2, UHRF1, ULK1, ULK2, ULK3, UMPS, UPF1, UPF2, UQCRC1, UQCRC2, USP14, USP15, USP25, USP30, USP33, USP35, USP36, USP39, USP47, USP8, USP9X, UTP18, UVRAG, UXS1, VAC14, VAMP7, VAPA, VAPB, VARS1, VCAM1, VCP, VDAC1, VDAC2, VDAC3, VIM, VIPAS39, VMP1, VPS13A, VPS13C, VPS13D, VPS16, VPS25, VPS26A, VPS26B, VPS26C, VPS28, VPS29, VPS35, VPS37A, VPS37C, VPS41, VPS45, VTN, VWA8, WARS1, WASHC4, WDFY1, WDHD1, WDR1, WDR12, WDR18, WDR24, WDR26, WDR41, WDR45, WDR45B, WDR46, WDR59, WDR6, WDR70, WDR75, WDR77, WFS1, WHR1, WIPI1, WIPI2, WRNIP1, WTAP, WWOX, WWTR1, XBP1, XIAP, XPO1, XRCC5, XRCC6, XRN1, XRN2, YARS1, YARS2, YBX1, YES1, YKT6, YME1L1, YTHDC1, YTHDC2, YTHDF2, YWHAB, YWHAE, YWHAG, YWHAH, YWHAZ, ZBTB17, ZC3H15, ZC3H18, ZC3H7B, ZC3HAV1, ZDHHC13, ZFYVE1, ZFYVE16, ZNF277, ZNF326, ZNF512, ZNF622
